Gene lists read by software from the paper's tables and supplementary files (Rummagene). Names were converted to human gene symbols, whatever the organism studied; row order is not kept.

Genes (198): AASS ABHD11 ABLIM2 ACAD9 ACADSB ACSF3 ACSL1 ACSL3 ACSS1 ADCY8 ADHFE1 AK1 ALDH6A1 ALDH7A1 ANKRD2 ARCN1 ARMCX3 ATP2A2 ATP5PB ATP5PO ATP6V0A1 ATP6V1E1 ATP6V1F ATP6V1G1 BCAP31 BCAT2 BDH1 C8orf82 CACNG6 CAPZA1 CASQ2 CHMP2B CKB COPE COX15 COX7A2 CPT1B CTSC CYCS DARS2 DBI DBT DCXR DGAT1 DHODH DHRS7 DIABLO DMAC2L DNAJB11 DPYSL3 DYNLL1 EFHD1 EIF2B1 EIF4H EPHX1 ESYT1 ETFA ETFB FKBP1A FTH1 FTL GABARAPL2 GAREM1 GCDH GDA GLRX GPC4 GPT GPT2 GSR GSTO1 GTF2I HACL2 HDGF HK2 HMGN5 ICMT ISOC1 JPH1 JPT1 JUND KYAT1 LANCL2 LDAF1 LDHA LDHB LDHD LGALS1 LIMCH1 LMNA MAPK1 MAPT MLEC MLF2 MOCS2 MPC2 MT-ATP6 MT-ND1 MT-ND2 MT-ND4 MT-ND5 MTDH MVP MYBPC1 MYBPC2 MYBPC3 MYH1 MYH13 MYH15 MYH4 MYH6 MYL11 NCK1 NDUFA13 NDUFA2 NDUFA3 NDUFA9 NDUFAF1 NDUFB3 NDUFB4 NDUFB5 NDUFB6 NDUFB7 NDUFB8 NDUFS3 NDUFS6 NFIC NOMO1 NT5C1A NUCB1 NUDT21 OGDH OXCT1 PALMD PCCA PCYT2 PDCD6IP PDE5A PDK2 PDLIM7 PDPR PFKM PGM1 PLBD2 POLG PPIF PPP1R1A PPP3R1 PRDX4 PRKAG2 PRKAG3 PRR33 PSMD10 PTGES3 PVALB RABL6 RCSD1 RPL22 RPS19 S100A13 S100A16 SCRN2 SELENOF SELENOO SERBP1 SHMT2 SIRT3 SLC16A10 SLC25A24 SLC25A4 SLC2A4 SLC37A4 SNF8 SOD1 SPC24 STAC3 STX4 SYNE1 THAP4 TIMM8A TMEM120A TMEM126A TMEM126B TMT1A TMX2 TNNT3 TPM1 TRDN TSTD1 TXN UBA3 UBE2K UBE2L3 UCHL5 VAPA WFS1 YARS1 ZXDB
Column: EMS217802-supplement-Supplementary_Table_S13.xlsx-Muscle_x_Phenotype_Correlations-Gene

Genes (348): ACAN ACE2 ACP5 ACTA2 ACY1 ADA2 ADAM15 ADAMTS13 ADAMTS16 ADGRE5 ADGRG2 ADH4 AGXT AHCY AK1 AKR1C4 ALCAM AMY2A AMY2B ANG ANGPTL1 ANGPTL3 ANPEP ANXA4 AOC3 APLP1 APOM ART3 AXL AZU1 BAG6 BLMH BOC BPIFB1 C1QTNF1 C2 CA1 CA13 CA3 CA4 CA5A CANT1 CASP3 CBLIF CCDC80 CCL14 CCL15 CCL16 CCL18 CCL27 CCL5 CCN3 CD14 CD163 CD209 CD2AP CD46 CD55 CD59 CD69 CD93 CDH1 CDH17 CDH2 CDH5 CDH6 CDHR5 CEACAM8 CEBPB CELA3A CES1 CGREF1 CHI3L1 CHIT1 CHL1 CHRDL2 CLC CLEC1A CLEC5A CLTA CLUL1 CNDP1 CNPY2 CNST CNTN1 COL18A1 COL1A1 COL4A1 COL6A3 COMP COMT CORO1A CPA1 CPB1 CR2 CRHR1 CRTAC1 CST3 CST6 CSTB CTSB CTSD CTSH CTSL CTSZ CXCL16 CXCL5 CXCL8 DCN DCTPP1 DDC DIABLO DKK3 DLK1 DOK2 DPP4 DPP7 DPT EDIL3 EFEMP1 EGFR EIF4EBP1 ENG ENPP2 ENTPD5 ENTPD6 EPHB4 ESAM F7 F9 FABP2 FABP4 FABP6 FADD FAM3C FAP FAS FBP1 FCGR2A FCGR3B FCN2 FCRL1 FETUB FUCA1 GAS6 GDF15 GDF2 GGH GH1 GHRL GLO1 GLRX GP1BA GP2 GPNMB GPR37 GRAP2 GRK5 GSTA1 GUSB GYS1 GZMH HK2 HMOX1 HNRNPK HSPB1 HSPG2 HYAL1 HYOU1 ICAM1 ICAM2 ICAM3 ICAM5 IGFBP1 IGFBP2 IGFBP3 IGFBP6 IGFBP7 IGFBPL1 IGSF8 IL18BP IL19 IL2RA IL33R IL6 IL6R IL6ST IRAG2 ITGB1 ITGB1BP2 ITGB2 ITIH3 KIT KITLG KYAT1 LACTB2 LBP LCN2 LDLR LEP LEPR LGALS1 LGALS3 LILRA5 LILRB1 LILRB2 LILRB5 LPL LRP11 LTBP2 MARCO MB MCAM MCFD2 MEGF9 MEP1B MET MFAP3 MFAP5 MNDA MPHOSPH8 MSMB MSTN NADK NCAM1 NECTIN2 NID1 NOTCH1 NOTCH3 NPDC1 NPPB NPTXR NRCAM NRP1 NTRK2 OLR1 OSMR PAG1 PAM PCDH17 PCOLCE PCSK9 PDCD6 PDGFA PDGFRA PDGFRB PEAR1 PI3 PILRB PLA2G1B PLA2G2A PLAT PLIN3 PLPBP PLTP PLXNB2 PLXNB3 PM20D1 PON2 PPIB PPP1R2 PRCP PRKAR1A PROC PRSS2 PRSS27 PRTN3 PTGDS PTN PTPRF PTPRS QDPR QPCT RARRES2 RCOR1 REG1A REG1B REG3A REN RETN RNASE3 RNASET2 ROR1 S100A11 S100P SCARF1 SDC1 SDC4 SELE SELP SEMA3F SEMA7A SERPINA11 SERPINA12 SERPINE1 SFTPD SIGLEC7 SIRPA SLITRK6 SNAP23 SNX9 SOD1 SORT1 SOST SPARCL1 SPON2 SPP1 SSC4D SSC5D ST6GAL1 STK11 SUSD1 TCN2 TFF3 TFPI TFRC TGFBI TGFBR3 TGM2 THBD THBS4 THOP1 THPO TIE1 TIMD4 TIMP1 TINAGL1 TNC TNF TNFRSF10C TNFSF13B TSHB TSLP TSPAN1 TYMP TYRO3 UMOD USP8 VAMP5 VASN VCAM1 VIM VSIR VSTM2L VWF WASF1 XG ZBTB17
Column: EMS217802-supplement-Supplementary_Table_S14.xlsx-MASLD_cardiometabolic_t_test-Assay; EMS217802-supplement-Supplementary_Table_S14.xlsx-Ctrl_cardiometabolic_t_test-Assay

Genes (341): ACTN4 ADA ADAM23 ADGRE2 AGER AGRN AGRP ALDH3A1 AMBN AMN ANGPT1 ANGPTL2 ANGPTL4 ANXA11 AOC1 ARHGEF12 ATP5IF1 AXIN1 B4GALT1 BACH1 BANK1 BCR BSG BTN2A1 BTN3A2 C1QA CASP2 CCL11 CCL13 CCL17 CCL20 CCL21 CCL22 CCL23 CCL24 CCL25 CCL26 CCL28 CCL3 CCL4 CCL7 CCN2 CD160 CD200 CD200R1 CD22 CD244 CD276 CD4 CD40 CD40LG CD48 CD58 CD6 CD70 CD79B CD83 CD84 CDON CDSN CEACAM21 CHRDL1 CKAP4 CLEC4A CLEC4C CLEC4D CLEC4G CLEC7A CLIP2 CLSTN2 CNTNAP2 COL9A1 COLEC12 CRELD2 CRHBP CRIM1 CRKL CRLF1 CSF1 CSF3 CST7 CTRC CTSC CTSO CXADR CXCL1 CXCL10 CXCL12 CXCL17 CXCL3 CXCL6 CXCL8 CXCL9 DAG1 DAPP1 DBNL DECR1 DFFA DNAJA2 DNER DNPH1 DPP10 EDAR EGF EGLN1 EIF4G1 EIF5A ENAH ENPP5 ENPP7 EPCAM EPHA1 EPO ERBB3 ESM1 F2R FABP1 FABP9 FASLG FCAR FCRL2 FCRL3 FCRL6 FGF19 FGF5 FIS1 FKBP1B FLT3LG FOXO1 FST FSTL3 FXYD5 GAL GALNT3 GLOD4 GMPR GOPC GZMA HCLS1 HEXIM1 HGF HLA-DRA HLA-E HPCAL1 HSD11B1 HSPA1A ICA1 ICAM4 IDS IFNG IFNGR1 IFNLR1 IKBKG IL10 IL10RA IL10RB IL11 IL12B IL12RB1 IL13 IL15 IL15RA IL16 IL17A IL17C IL17D IL17F IL17RB IL18 IL18R1 IL1B IL1R2 IL1RN IL2 IL20RA IL22RA1 IL2RB IL32 IL33 IL36R IL3RA IL4R IL5RA IL6 IL7 IRAK1 IRAK4 ISM1 ITGA11 ITGA6 ITGB6 ITM2A JCHAIN JUN KLRB1 KLRD1 KRT19 KYNU LAIR1 LAMA4 LAMP3 LAP3 LAT LGALS4 LGALS9 LGMN LHPP LIFR LILRB4 LRRN1 LSP1 LTBR LTO1 LY6D LY75 LY9 MANF MAP2K6 MAPK9 MATN2 MEGF10 MEPE MERTK METAP1D MGMT MILR1 MLN MMP1 MMP10 MPIG6B MVK MYO9B MZB1 NBN NCF2 NCK2 NCLN NCR1 NELL2 NFASC NFATC1 NME3 NPPC NTF3 NUB1 NUDC OMD OSCAR OSM PADI2 PAPPA PARP1 PCDH1 PDGFB PDLIM7 PGF PIK3AP1 PKLR PLA2G4A PLAUR PLXNA4 PNLIPRP2 PON3 PPP1R9B PRDX5 PREB PRELP PRKAB1 PROK1 PRSS8 PSIP1 PSMG3 PSPN PTH1R PTPN6 PTPRM PTX3 RAB37 RAB6A RABGAP1L REG4 ROBO1 SAMD9L SCG3 SCGB1A1 SCGB3A2 SCGN SCRN1 SELPLG SERPINB8 SH2D1A SHMT1 SIGLEC1 SIGLEC10 SIRPB1 SIT1 SKAP2 SLAMF1 SLAMF7 SLC39A5 SMOC2 SMPDL3A SPINK4 SPINT2 SPON1 SPRY2 SRPK2 STX8 SULT2A1 TANK TBC1D5 TFF2 TGFA TGFB1 TIMP3 TLR3 TNF TNFAIP8 TNFRSF11A TNFRSF11B TNFRSF13B TNFRSF13C TNFRSF14 TNFRSF4 TNFSF10 TNFSF11 TNFSF12 TNFSF13 TPP1 TPSAB1 TPT1 TRAF2 TREM2 TRIM21 TRIM5 VEGFA VEGFD WAS WFIKKN2 WNT9A YTHDF3
Column: EMS217802-supplement-Supplementary_Table_S14.xlsx-MASLD_inflammation_t_test-Assay; EMS217802-supplement-Supplementary_Table_S14.xlsx-Ctrl_inflammation_t_test-Assay

Paper: PMC7619395
